Paper: PMC13605686
Gene lists read by software from the paper's tables and supplementary files (Rummagene). Names were converted to human gene symbols, whatever the organism studied; row order is not kept.

Column: v1.xml-Table_1-Gene
Genes (5): FGFR2, TSC1, PTCH1, CREBBP, TP53
